Paper: PMC6453117
Gene lists read by software from the paper's tables and supplementary files (Rummagene). Names were converted to human gene symbols, whatever the organism studied; row order is not kept.

Column: v1.xml-Table_2-Mutated_antigen
Genes (14): KIF16B, CCAR2, GNB5, RECQL5, FBXO21, KIFBP, UGGT2, CORO7, PHKA1, TFDP2, SRPX, XPNPEP1, COL18A1, SON
